Paper: PMC6771964
Source: Rummagene, which extracts columns of genes from supplementary tables. Genes are given as human symbols even where the study used another organism, and not in the table's order.

Column: JCB-120-18219.nxml--Substance_BXH; JCB-120-18219.nxml--Hub_genes_clinical_traits
Caption: that all the hub genes could be independent risk factors for obstructive CAD (Table **2**)  Univariate and stepwise multivariate logistic regression of hub genes and clinical traitsORGenderBMIDiabetesHyperlipidHypertensionALOX5AMICA1CLEC4ECSF1RFCGR3BFGL2MNDAS100A9TLR2MYO1FNCF2S1PR4FCN1
Genes (13): CSF1R, JAML, CLEC4E, S100A9, MYO1F, MNDA, S1PR4, FCN1, TLR2, NCF2, FCGR3B, FGL2, ALOX5
